Paper: PMC5308675
Source: Rummagene, which extracts columns of genes from supplementary tables. Genes are given as human symbols even where the study used another organism, and not in the table's order.

Column: oncotarget-07-61601-s004.xlsx-HPAF-II_Rux_v_HPAF-II_untreated-Unnamed_3
Caption: changing by 2-fold or more upon treatment (Table 1; full listing of probes in **Supplementary Table S3**)
Genes (19): CMPK2 DDX60 EPSTI1 IFI44 IFI44L IFIH1 IFIT1 IFIT2 IFIT3 IRF7 LAMP3 MX1 MX2 OAS2 PARP9 RSAD2 TRIM22 USP18 XAF1

Column: oncotarget-07-61601-s004.xlsx-Hs766T_Rux_v_Hs766T_untreated-Unnamed_3
Caption: changing by 2-fold or more upon treatment (Table 1; full listing of probes in **Supplementary Table S3**)
Genes (26): APOL6 AQP1 C6orf141 CMPK2 DEPP1 DTX3L GBP1 IFI44 IFI44L IFIT1 IFIT2 IFIT3 IL33 IRF1 IRF9 LINS1 MX1 PARP9 RIGI RTP4 SAMD9L SOAT1 SP110 TNKS2 USP18 XAF1

Column: oncotarget-07-61601-s004.xlsx-HPAF-II_TPCA_v_HPAF-II_untreate-Unnamed_3
Caption: changing by 2-fold or more upon treatment (Table 1; full listing of probes in **Supplementary Table S3**)
Genes (186): ABCC5 ACYP1 ADGRF1 ALDH1L2 ANKRD36B AP1S2 ARAF AREG ARFRP1 ARV1 ATF3 ATXN1 BBS7 BCL2L15 BICD1 BIRC3 BRWD1 CBX5 CCDC82 CCDC91 CCDC9B CCL20 CD58 CDC42BPB CDC45 CENPK CEP128 CHML CIART CMPK2 COPS5 COX17 CRY1 CTPS1 CXCL1 CXCL2 CXCL3 CXCL8 CYP1B1 DCLK1 DDX5 DDX60 DENR DGAT2 DNAJA4 DNAJB9 DUSP1 DYNC2LI1 EED EGR1 ETNK1 FANCL FOSL1 GART GDA GLS GOLGA4 GPX8 H2AC11 H2BC21 H3C10 HAS2 HBP1 HSPA13 IFI44 IFI44L IFIH1 IFIT1 IFIT2 IFIT3 IFT25 IGFBP1 IMMP1L IRF7 ITGB6 KIF16B KIZ KRT80 LACC1 LACTB2 LGALS3 LOXL4 LRRC31 MARK3 MAT2A MED6 METTL3 MIPOL1 MITD1 MSH2 MVB12A MX1 MX2 MYBL1 MYEOV NACA NEURL3 NMRK1 NSMCE4A OAS2 OASL ORC5 OSGEPL1 OTUB2 PAQR4 PARP9 PCDH7 PER2 PEX3 PGM2L1 PHACTR3 PHF10 PHGDH PHLDB2 PHOSPHO2 PIK3CG POLR3E PPHLN1 PPP2R2D PPP2R3C PRKAA2 PRMT2 PRPF3 PSAT1 PSPH RASSF9 RBM14 RFC4 RFX5 RMDN2 RNF213 RNPC3 RPL10 RPL31 RPP30 RSAD1 RSAD2 RTP4 SAMD4A SAMD9 SAMD9L SFR1 SGK2 SHFL SIK1 SLC5A3 SLC6A14 SOCS2 SOX4 SOX7 SP100 SP110 STRIP2 STXBP4 TARDBP TASOR TCP11L2 THBS1 THYN1 TM4SF18 TM4SF20 TMEM129 TMEM165 TMEM44 TMEM80 TNFAIP3 TNFRSF11B TREX1 TRIM22 TRIM31 TRIM5 TRIM7 TRMT61B TSC22D1 TTC32 UNC50 UNKL USP18 USP45 XAF1 ZBTB1 ZDHHC21 ZNF174 ZNF331 ZNF451 ZNF655

Column: oncotarget-07-61601-s004.xlsx-Hs766T_TPCA_v_Hs766T_untreated-Unnamed_3
Caption: changing by 2-fold or more upon treatment (Table 1; full listing of probes in **Supplementary Table S3**)
Genes (273): AARS1 ABCG1 ACYP1 ADAMTS1 ALDH1L2 ALG6 ALS2 APOL2 APOL3 ARAF AREG ARFGEF2 ARL5B ARMC8 ASNS ATF3 ATF4 AVPI1 BBS7 BCAT1 BCL11B BIK BIVM BLTP3A BMP2K BPGM BRIP1 BRWD1 C6orf141 C9orf72 CA5B CAMTA2 CARS1 CBX2 CCL2 CCNE2 CCNG2 CDC25A CDC7 CDH6 CDK17 CDKN2B CDRT4 CEBPB CEBPG CHAC1 CHAC2 CHD2 CHSY3 CKAP2 CMPK2 CPEB4 CREBRF CREBZF CTH CYP1B1 DCAF17 DCAF8 DDIT3 DDIT4 DDX5 DELE1 DENND4C DENR DNAJB1 DNAJB9 DNAJC12 DOCK9 DORIP1 DTX3L EGLN3 EIF4EBP1 ELL2 EPB41L1 EPSTI1 EXO1 FAM111A FAM111B FANCL FGD4 FLG FOXF2 GBP1 GDF15 GINS2 GLS GOLGA4 GOPC GPCPD1 GPT2 GRPEL2 GTF2H1 GUCY1A1 HAS3 HELZ2 HERC3 HERPUD1 HES1 HNRNPA1L2 HNRNPL HS6ST1 HSPA13 HSPA1A HSPA2 IFI44 IFIH1 IFIT1 IFIT3 IFIT5 IFRD1 IFT25 IGF1R IGFBP1 IGHMBP2 IL1B IRAG2 IRF1 IRF9 ITGB8 ITPR2 ITPRID2 IVNS1ABP JDP2 JMJD1C JMY KDM6A KDM7A KITLG KLHL23 KLHL28 LEPR LINS1 LUC7L LURAP1L LZTFL1 MAP1B MAT2A MBD4 MCM10 MCM4 MDM4 MED6 METTL3 MGAT3 MORF4L2 MTERF2 MTHFD2 MVB12A MX1 MYEOV MYO5A NACA NDP NES NF1 NFXL1 NHLRC3 NIBAN1 NR1D2 NR4A2 NUPR1 OAS1 OAS2 OFD1 ORC5 OSBP PANK2 PARD6B PARP9 PCDH7 PCK2 PDE4B PDE4D PDS5A PELI2 PER2 PGF PHC3 PHGDH PIK3C2A PLAG1 PNISR POLE2 POLI POP1 PPARG PPFIBP2 PPM1A PPM1B PPP1R3C PSAT1 PSMD11 PSPH PTGIS PTPN2 RBM12 RBM14 RBM25 RBM39 RBM4B RBMS2 RIGI RMDN2 RNASE4 RNMT RSL24D1 RTP4 SAMD9 SAMD9L SANBR SEC24D SERPINE1 SESN2 SFN SHISA2 SHMT2 SHROOM3 SIK1 SLC12A6 SLC33A1 SLC35F5 SLC35G1 SLC3A2 SLC5A3 SLC7A1 SLC7A11 SNX13 SOS2 SP110 SUCO SUN1 TAF15 TCIM TCP11L2 TM2D1 TMED5 TMEM154 TMEM267 TMEM39A TNFRSF19 TNKS2 TPPP TPST2 TRIB3 TRIM14 TRIM21 TRIM7 TRMT61B TTC39B TUBE1 TXNIP U2SURP UBA6 UBE2D3 UFM1 UHRF1 USP18 USP53 VAMP4 VEGFA VIRMA VRK2 VSNL1 XAF1 YLPM1 ZMYM2 ZNF367 ZNF432 ZNF451 ZNF488 ZNF506 ZNF518A ZNF738

Column: oncotarget-07-61601-s005.xlsx-HPAFII_Rux_v_HPAFII_untreated-Unnamed_3
Caption: (Table 1; complete listing of genes changed at the 1.5-fold threshold is given in **Supplementary Table S4**)
Genes (51): ADRB2 APOL6 ARGLU1 CD274 CMPK2 CRY1 DDX60 EED EPSTI1 GBP1 HELZ2 HERC5 HES4 IFI16 IFI44 IFI44L IFIH1 IFIT1 IFIT2 IFIT3 IFIT5 IRF7 IRF9 LAMP3 MVB12A MX1 MX2 OAS1 OAS2 OASL PARP14 PARP9 PCDH7 PRKAA2 RCBTB2 RFC4 RIGI RNF213 RSAD2 RTP4 SAMD9L SHFL SLFN5 SP100 SP110 STAT1 TMEM140 TRIM22 UBE2L6 USP18 XAF1

Column: oncotarget-07-61601-s005.xlsx-Hs766T_Rux_v_Hs766T_untreated-Unnamed_3
Caption: (Table 1; complete listing of genes changed at the 1.5-fold threshold is given in **Supplementary Table S4**)
Genes (190): ADAMTS1 AGPAT5 AHNAK2 AIM2 ALKBH8 AP1S1 APOL2 APOL6 AQP1 ARMC8 ATP2B1 ATP5F1E ATP8B1 BRWD1 C1QTNF6 C6orf141 CCL2 CEP97 CFAP263 CHM CHST15 CKAP2 CLK4 CMPK2 COL3A1 COX11 CSF2RB CXCL8 DCUN1D1 DEPP1 DNAJB9 DNAJC21 DTX3L DYNC2LI1 EDN1 EHD3 EIF2AK2 EIF4E ENY2 EPSTI1 ETNK1 EXT1 FAM120A FSD1L GAREM1 GAS1 GBP1 GLT8D1 GRAMD1B HAUS2 HELZ2 HERC6 HIVEP3 HMGA1 HNRNPA1L2 HRH1 IFI44 IFI44L IFIH1 IFIT1 IFIT2 IFIT3 IFIT5 IKBIP IL33 IL6R IPMK IRF1 IRF9 ITGB5 ITM2B IVNS1ABP JDP2 KICS2 LINS1 LPAR3 LUC7L MACC1 MALT1 MAP4K3 MIMS1 MRPS25 MTF2 MTMR6 MVB12A MX1 MX2 MYO5A NDUFAF7 NEDD9 NFE2L2 NFE2L3 NMNAT2 NNMT NR2C1 NR4A2 NRCAM NRG1 NSMCE4A NUMB OAS2 ODF2L OFD1 ORC5 OSMR PARP12 PARP14 PARP9 PCNX4 PDK4 PDP1 PGAP1 PHF14 PHF20L1 PIERCE1 PLAA PLAG1 PLCE1 PLSCR1 PMP22 PPA2 PPM1A PPP1R3B PTGR2 PTHLH PTPN2 PUS10 RAPGEF4 RCHY1 REV1 RFXAP RGCC RIGI RNF138 RNF14 RPGR RPUSD3 RSAD2 RSU1 RTP4 S1PR1 SAMD9 SAMD9L SDCBP2 SEC62 SENP7 SHC3 SHISA2 SLAIN2 SLC25A21 SLC30A5 SLC35F5 SLC6A13 SOAT1 SOCS3 SP100 SP110 SPTBN1 SPTSSB SSH1 STAT1 SYNE2 SZRD1 TAF15 TENT5B TLR4 TM2D1 TMC7 TMCC3 TMEM140 TNKS2 TPR TRAPPC11 TRIM14 TRIM21 TRIM69 TRPM6 UBE2H UQCRB USP18 USP53 WSCD1 XAF1 ZBTB20 ZBTB34 ZFP30 ZNF138 ZNF25 ZNF506 ZNF518A

Column: oncotarget-07-61601-s005.xlsx-HPAFII_TPCA_v_HPAFII_untreated-Unnamed_3
Caption: (Table 1; complete listing of genes changed at the 1.5-fold threshold is given in **Supplementary Table S4**)
Genes (963): ABCA5 ABCB1 ABCC5 ABCG1 ABHD3 ABRAXAS1 ACOT4 ACP6 ACTL10 ACTR3C ACYP1 ADGRF1 ADORA2B ADRB2 AFF1 AGR2 AHI1 AKAP9 AKR1B10 ALDH1A3 ALDH1L2 ALG10B ALG13 ALG6 ALKBH8 ALOX5 ANAPC5 ANAPC7 ANKHD1 ANKRD10 ANKRD16 ANKRD36 ANKRD36B AP1S2 APOL2 APPBP2 ARAF AREG ARFGEF2 ARFRP1 ARGLU1 ARHGAP4 ARHGEF40 ARID2 ARIH2 ARL14 ARMC8 ARV1 ASPH ASPHD1 ATF3 ATF7IP ATG4B ATP10B ATP11A ATP11B ATP2A2 ATP5F1C ATP7A ATPAF1 ATXN1 AVPI1 BAG2 BBS2 BBS7 BCL2L15 BCL2L2 BCL3 BHLHE40 BICC1 BICD1 BIN1 BIRC3 BIVM BMP2 BRCA1 BRD8 BRIP1 BROX BRWD1 BSDC1 BTG3 C11orf68 C14orf119 C17orf67 C1GALT1 C1RL C2orf76 C9orf40 CAND1 CAPN10 CAPN8 CASD1 CASP10 CASP4 CBR4 CBX5 CC2D1A CCDC138 CCDC14 CCDC15 CCDC50 CCDC82 CCDC90B CCDC91 CCDC9B CCL20 CCL26 CCNE1 CCNL1 CCZ1B CD274 CD58 CDC23 CDC25A CDC42BPB CDC42EP2 CDC45 CDC7 CDK10 CDS2 CENPI CENPK CEP104 CEP128 CEP15 CEP57 CEP70 CFAP20DC CFD CFLAR CHAC2 CHD9 CHML CHPT1 CHST11 CHST4 CIART CLASP2 CLDN23 CLDND1 CLEC16A CLIC5 CLIP4 CLK4 CLTRN CMC4 CMPK2 CNKSR3 CNOT1 CNOT11 CNOT7 COA1 COG3 COG6 COL13A1 COMMD2 COMMD3 COPS5 COQ10A COQ4 COX11 COX17 COX19 CPM CPSF6 CREB3L2 CREB5 CREBRF CREBZF CRY1 CSNK1A1 CSNK1E CSTF3 CTH CTPS1 CTTN CXADR CXCL1 CXCL2 CXCL3 CXCL8 CYB561A3 CYB5B CYBC1 CYP1B1 CYP24A1 CYSRT1 DAPP1 DBP DCAF16 DCLK1 DDX17 DDX5 DDX52 DDX60 DDX60L DEGS1 DENND4C DENR DGAT2 DGKQ DHFR DHRS9 DIMT1 DIPK1A DLX2 DMAC2L DNAJA4 DNAJB1 DNAJB6 DNAJB9 DNAJC19 DPM2 DPYD DTWD1 DTX3L DUSP1 DUSP12 DYNC2LI1 DYNLT1 DYNLT2B DZIP3 E2F7 E2F8 EED EEF1AKMT1 EEF1E1 EFCAB11 EFCAB7 EFHC1 EFNA1 EGLN3 EGR1 EHBP1L1 EHD4 EID3 EIF4A2 EIF4E2 ELOVL6 ELP2 EML4 EML6 ENAH ENDOG ENGASE ENOX2 EPB41L1 EPB41L5 EPG5 EPHA4 EPPK1 EPSTI1 ERCC4 ESCO2 ESRP2 ETNK1 ETS1 ETS2 EVI5 EWSR1 EXOC7 FAHD2A FAIM FAM120A FAM120C FAM13A FAM161A FAM168B FAM186A FAM216A FAM3C FAM76B FAM8A1 FANCD2 FANCL FASTKD2 FBXO22 FBXO4 FBXO5 FCF1 FGFBP1 FGFR1OP2 FILIP1L FJX1 FKBP1B FKBP4 FLVCR1 FNBP1 FNDC3B FNIP1 FNTB FOS FOSL1 FOXJ3 FOXP1 FSTL3 FUT2 FYRD1 FZD3 G0S2 GART GATD1 GATM GBP1 GCLM GDA GDAP2 GFM2 GFPT1 GGPS1 GIGYF2 GIMAP2 GIT2 GK GK3 GLRX GLS GLT8D1 GLUL GNAI1 GOLGA4 GOLPH3L GOPC GOSR2 GPATCH2L GPATCH4 GPR87 GPX8 GRPR GRSF1 GRTP1 GSAP H1-6 H2AC11 H2AC17 H2AC25 H2BC21 H3C10 HAS2 HAUS5 HAVCR1 HBEGF HBP1 HBS1L HDAC9 HEATR3 HELLS HELZ2 HERC4 HERC5 HERC6 HERPUD1 HES4 HGD HGS HIBADH HIBCH HIKESHI HLA-DMA HMGCS1 HNRNPD HNRNPDL HNRNPL HNRNPLL HNRNPU HOOK2 HOOK3 HPDL HSD11B2 HSPA13 HSPA2 HSPA4L HYCC1 IFI44 IFI44L IFIH1 IFIT1 IFIT2 IFIT3 IFIT5 IFNE IFT20 IFT25 IFT81 IGFBP1 IKBKB IL18 IL20RB IMMP1L INF2 INPP5A INPP5F INTS7 IQCE IQGAP3 IRF1 IRF7 ITGB6 ITPRID2 JDP2 JMJD1C JMY JPT1 KATNBL1 KCNC4 KDM6A KDM6B KIF16B KIFAP3 KIRREL1 KITLG KIZ KLF6 KLHL23 KLHL24 KLHL28 KMT2A KPNB1 KRIT1 KRT80 L3HYPDH LACC1 LACTB2 LAMP3 LCORL LDAH LETM2 LGALS2 LGALS3 LIFR LIG4 LINS1 LNPEP LOXL4 LRPPRC LRRC1 LRRC31 LSM14A LSS LUC7L3 LXN LYPLAL1 LYSMD2 MACROH2A1 MAFF MANEA MAP3K20 MAP4 MAP4K4 MARK3 MAST4 MAT2A MAU2 MBD4 MBD6 MCC MCL1 MCTP2 MED14 MED28 MED31 MED6 MEF2C MEGF6 METTL17 METTL21A METTL3 METTL8 MICALL2 MIPOL1 MIS18BP1 MITD1 MKLN1 MKRN1 MLKL MMAB MMP28 MND1 MNS1 MOGS MOSMO MPC2 MPLKIP MPZL3 MRPL39 MRPS11 MSH2 MTCL1 MTERF2 MTG1 MTHFD2 MTLN MTR MTRF1 MUC3B MUS81 MVB12A MVK MX1 MX2 MYBBP1A MYBL1 MYEOV N4BP2 NACA NAE1 NALF1 NASP NAV3 NDP NDRG3 NDUFB4 NEDD9 NEK1 NEMP1 NEURL3 NF1 NFIL3 NHSL1 NIPAL2 NIPSNAP3A NIT1 NKTR NKX3-1 NLK NMRK1 NMUR2 NOL12 NPEPPS NR1D2 NR2C1 NR2C2AP NR2F1 NR4A2 NRIP1 NRP2 NSD3 NSMCE4A NUCB2 NUDT7 NUMB NUP42 NUP98 NWD2 OAS1 OAS2 OAS3 OASL ODF2L OGA OIP5 ORC2 ORC5 ORMDL1 OSBP OSGEPL1 OSMR OTUB2 P2RY2 PA2G4 PABPN1 PACRGL PADI1 PAPOLA PAPPA PAQR3 PAQR4 PARP10 PARP12 PARP14 PARP9 PATJ PBX3 PCDH7 PCED1A PCGF5 PCNX1 PCSK5 PDE4B PDE6D PER1 PER2 PEX3 PEX5L PGM2L1 PHACTR3 PHF10 PHF11 PHF20L1 PHF6 PHGDH PHIP PHLDB2 PHOSPHO2 PHTF2 PIAS3 PIGF PIGN PIGU PIGV PIK3C2A PIK3CG PINX1 PIP5K1B PIR PLAG1 PLCXD2 PLEKHA7 PLXNA1 PNISR PNMA2 POF1B POLD1 POLE2 POLR3E POLR3G PPARGC1A PPFIA1 PPHLN1 PPID PPM1A PPM1B PPP1R15A PPP1R3B PPP1R7 PPP2R2D PPP2R3A PPP2R3C PPP2R5C PPP4R3B PPP6R2 PREP PREPL PRIM2 PRIMPOL PRKAA1 PRKAA2 PRKCI PRMT2 PRPF3 PRPF38B PSAT1 PSMD12 PSMG1 PSPH PTPRR PUS10 PXYLP1 QKI RAB15 RAB27A RAB28 RAB31 RAB40B RABGAP1 RAD51B RAI14 RALGPS1 RANGRF RAPH1 RASAL2 RASSF9 RBBP5 RBBP6 RBM12 RBM14 RBM17 RBM25 RBM39 RBM45 RBM4B RBPMS RC3H1 RELN RFC3 RFC4 RFFL RFX5 RFXAP RHOB RHOBTB3 RHOU RIGI RMDN1 RMDN2 RMND5A RNF170 RNF207 RNF213 RNFT1 RNFT2 RNPC3 ROGDI ROR1 RPAIN RPL10 RPL31 RPL37A RPP30 RPS15A RPS24 RSAD1 RSAD2 RSBN1L RTCA RTKN RTP4 RUFY3 RUNX2 RXYLT1 SAC3D1 SACK1A SACS SAMD4A SAMD4B SAMD9 SAMD9L SAMHD1 SANBR SAP30L SCLT1 SDCBP2 SEC14L2 SEC24D SECISBP2 SENP2 SEPSECS SERPINB1 SERPINB3 SERPINB9 SERPINH1 SESN3 SETD5 SETMAR SF1 SFN SFR1 SGK1 SGK2 SGK3 SGO1 SGO2 SHFL SHTN1 SIK1 SLC16A5 SLC16A6 SLC1A4 SLC25A36 SLC25A4 SLC25A45 SLC26A2 SLC2A12 SLC33A1 SLC35A1 SLC35E4 SLC35F5 SLC35H1 SLC38A10 SLC38A6 SLC38A9 SLC41A2 SLC44A3 SLC4A7 SLC5A3 SLC6A14 SLC7A11 SLC9B2 SLCO1B3 SLFN5 SMAD1 SMAD4 SMIM7 SMOX SNAP23 SNRNP200 SNRNP48 SNRPN SNTB1 SNX13 SOCS2 SOS2 SOX4 SOX7 SP100 SP110 SPATA13 SPHK1 SPTBN1 SQLE SREK1 SRPK1 SRR SRSF4 SSBP1 ST3GAL1 STAT1 STAT2 STEAP1 STEAP2 STK4 STRADB STRIP2 STX17 STXBP4 SUGP2 SUV39H2 SVIL SYK SYNE1 SYTL2 SYTL4 TAF11 TAF15 TAMM41 TARDBP TASOR TASOR2 TBC1D8B TBL1X TCF7L2 TCP11L2 TDRKH TEF TGFB2 THADA THBD THBS1 THEM4 THYN1 TIMM23 TIPIN TJP2 TLCD2 TM4SF18 TM4SF20 TMC5 TMC8 TMCC3 TMCO6 TMED10 TMEM129 TMEM138 TMEM140 TMEM158 TMEM165 TMEM223 TMEM39A TMEM43 TMEM44 TMEM60 TMEM63A TMEM80 TMTC2 TMTC3 TNFAIP2 TNFAIP3 TNFRSF10D TNFRSF11B TNS4 TOM1L1 TOP6BL TP53I3 TPM1 TPST2 TRABD TRAK1 TRAPPC11 TRAPPC6B TREX1 TRIB1 TRIB2 TRIM14 TRIM15 TRIM16 TRIM22 TRIM31 TRIM33 TRIM5 TRIM6 TRIM7 TRIOBP TRMT61B TSC22D1 TSC22D2 TTC31 TTC32 TTC39B TTF2 TUBB2A TUBE1 TUT7 TXNL1 TYMS U2SURP UBA6 UBASH3B UBE2G2 UBXN1 UFM1 UHRF2 UNC13B UNC50 UNC5B UNK UNKL UQCRC2 URB1 USP18 USP34 USP45 USP48 USP53 USPL1 UST VAMP4 VIL1 VNN1 VPS45 VPS8 VRK2 VRK3 VSNL1 VTI1A WDR11 WDR33 WDR37 WDR77 WDSUB1 WNT10A WRAP73 XAF1 XPO1 XRCC4 YAE1 YARS1 YBEY ZBED2 ZBTB1 ZBTB11 ZC3HAV1L ZDHHC16 ZDHHC21 ZFC3H1 ZFYVE16 ZNF10 ZNF174 ZNF224 ZNF273 ZNF331 ZNF350 ZNF451 ZNF488 ZNF512B ZNF518A ZNF638 ZNF655 ZNF697 ZNF83 ZRANB2 ZSCAN30 ZXDC

Column: oncotarget-07-61601-s005.xlsx-Hs766T_TPCA_v_Hs766T_untreated-Unnamed_3
Caption: (Table 1; complete listing of genes changed at the 1.5-fold threshold is given in **Supplementary Table S4**)
Genes (1338): AARS1 ABCA1 ABCG1 ABHD15 ABL2 ACAP2 ACTN1 ACVRL1 ACYP1 ADAM17 ADAMTS1 ADAMTS17 ADARB1 ADCK2 ADGRA3 ADORA2B AGO3 AGO4 AIM2 AKAP10 AKAP17A AKAP8 ALDH1B1 ALDH1L2 ALG6 ALS2 ANAPC5 ANAPC7 ANK1 ANKHD1 ANKRD10 ANKRD11 ANKRD12 ANKRD16 ANKRD28 ANKRD50 ANKS6 ANLN ANO1 AOPEP AP1AR AP2B1 AP5Z1 APOBEC3G APOL1 APOL2 APOL3 APPBP2 AQP1 ARAF AREG ARF1 ARFGEF2 ARG2 ARGLU1 ARHGAP21 ARHGAP29 ARHGEF10 ARHGEF28 ARHGEF7 ARID2 ARID4A ARL5B ARLN ARMC8 ARMC9 ARMCX3 ARMCX5 ARRB1 ARV1 ASB1 ASF1B ASNS ASPHD1 ATAD2 ATF3 ATF4 ATF7IP2 ATG10 ATG12 ATOSA ATP11B ATP2A2 ATP2B4 ATP5MC1 ATP5MC3 ATP5MJ ATP6V0A2 ATPAF1 ATXN1 ATXN3 AVPI1 AXIN2 AZI2 B3GALNT1 B3GNT2 B3GNT7 BAZ2B BBS7 BCAT1 BCL11B BCL2L2 BCL3 BEAN1 BEND3 BET1 BEX5 BHLHE41 BID BIK BIRC3 BIVM BLOC1S6 BLTP3A BMAL2 BMP2K BNIP2 BPGM BPTF BRAF BRI3BP BRIP1 BRWD1 BUB1 C18orf54 C1GALT1 C1QTNF6 C1orf116 C1orf216 C1orf52 C1orf56 C2orf42 C3orf52 C6orf141 C9orf40 C9orf72 C9orf85 CA5B CABLES2 CALCRL CAMK1D CAMTA2 CAND1 CAPRIN1 CARD10 CARS1 CASP4 CAVIN1 CBLB CBR1 CBR3 CBR4 CBX2 CBX4 CCDC126 CCDC138 CCDC14 CCDC15 CCDC163 CCDC174 CCDC28A CCDC59 CCDC90B CCL2 CCL20 CCNB1IP1 CCND1 CCNE1 CCNE2 CCNF CCNG2 CCNL1 CCNT2 CCNY CCPG1 CCT2 CD47 CDC25A CDC37L1 CDC40 CDC6 CDC7 CDCA2 CDCA5 CDCA7 CDH11 CDH6 CDK1 CDK17 CDK2 CDKL3 CDKN2B CDR2L CDRT4 CDT1 CEBPB CEBPG CEMIP2 CENPC CENPK CEP120 CEP57 CEP57L1 CEP76 CEP83 CFL2 CHAC1 CHAC2 CHAF1A CHCHD7 CHD2 CHM CHML CHMP1B CHRNA5 CHSY3 CIART CILK1 CIP2A CIRBP CIRSR CITED2 CKAP2 CLCC1 CLEC2B CLEC2D CLIP4 CLK4 CLMB CLMN CLSPN CMC2 CMPK2 CNOT1 CNTNAP3B COG3 COL27A1 COPS2 COX11 COX17 COX19 CPAP CPEB3 CPEB4 CPSF6 CREB3L2 CREBRF CREBZF CREM CRIM1 CSF2RB CSGALNACT2 CSNK1A1 CSRP2 CSTF3 CTH CTPS1 CTPS2 CTSC CTTN CUL4A CXCL1 CXCL8 CXCR4 CXXC1 CXXC5 CYCS CYP1B1 CYP24A1 CYP27C1 CYP2S1 CYP3A5 DAB2 DBP DBT DCAF17 DCAF8 DCTPP1 DDI2 DDIT3 DDIT4 DDX3X DDX5 DDX50 DDX60L DEF8 DEGS1 DELE1 DENND4C DENND5B DENR DEPDC7 DESI1 DESI2 DGCR8 DHCR7 DHFR DHRS2 DHRS3 DHRS9 DHX15 DMAC1 DNA2 DNAJA1 DNAJA4 DNAJB1 DNAJB14 DNAJB9 DNAJC10 DNAJC12 DNAJC24 DNAJC25 DNAJC27 DNAJC3 DOCK9 DOK5 DONSON DORIP1 DPYSL3 DRC8 DSCC1 DSEL DST DTL DTX3L DUSP1 DYNC2LI1 E2F8 EAPP ECM2 ECPAS EDEM1 EEA1 EED EEF1E1 EFNA1 EFNB2 EGLN3 EGR1 EHD3 EHD4 EHF EIF1 EIF2AK2 EIF2AK3 EIF2S2 EIF4E2 EIF4EBP1 EIF4EBP2 EIF4G1 ELF1 ELF3 ELL2 ELOVL5 EMP1 EMP2 EMSY ENAH ENC1 ENDOD1 ENTPD7 EPB41L1 EPPK1 EPRS1 EPS15 EPSTI1 ERAP1 ERCC6L ERRFI1 ESCO2 ESPL1 ETNK1 EWSR1 EXO1 EXO5 FAM107B FAM111A FAM111B FAM161A FAM221A FAM241A FAM3C FAM76B FANCB FANCL FAR1 FASTKD2 FAT2 FBXL4 FBXO3 FBXO32 FBXO8 FBXW2 FEN1 FERMT1 FERRY3 FGD4 FGD5 FGF2 FICD FIGNL1 FKBP14 FKBP1A FKBP4 FKTN FLG FLVCR1 FNBP1 FNBP4 FNDC3A FNIP1 FNTA FNTB FOXA1 FOXF2 FOXQ1 FRMD4B FST FSTL3 FUBP1 FYN G3BP2 GAB1 GABARAPL1 GADD45A GALK2 GALNT5 GAREM1 GBP1 GBP3 GCA GCC1 GDAP2 GDF15 GEM GEMIN4 GEMIN6 GFM2 GFPT1 GFPT2 GINS1 GINS2 GINS3 GJB5 GLCCI1 GLCE GLIS2 GLMN GLS GMPPB GNG2 GOLGA4 GOLPH3L GON7 GOPC GOSR2 GPALPP1 GPATCH4 GPBP1L1 GPCPD1 GPR161 GPR35 GPRC5A GPRC5B GPT2 GPX8 GRB10 GRPEL2 GSAP GSTA4 GTF2A2 GTF2H1 GTF2H5 GTSE1 GUCY1A1 H2AC11 HAND1 HAS3 HAUS2 HBP1 HBS1L HDAC8 HEATR5A HELLS HELZ2 HERC3 HERC4 HERC6 HERPUD1 HES1 HEY1 HIBCH HINT3 HIVEP3 HM13 HMGN3 HNRNPA1L2 HNRNPD HNRNPDL HNRNPL HNRNPLL HNRNPU HPDL HPS1 HPS3 HS3ST1 HS6ST1 HSP90AA1 HSPA13 HSPA1A HSPA2 HSPA8 HSPBAP1 HSPH1 HUWE1 HYCC1 IAH1 ICA1 ICAM2 ICE2 IDH3A IFI44 IFI44L IFIH1 IFIT1 IFIT2 IFIT3 IFIT5 IFRD1 IFT25 IFT74 IGF1R IGFBP1 IGHMBP2 IL1B IL1RAP IL6R ING3 INHBA INPP4B INPP5F INTS6 INTS7 IP6K2 IPMK IRAG2 IREB2 IRF1 IRF9 IRS2 IRX5 ISOC1 ITCH ITGA5 ITGB8 ITPR2 ITPRID2 IVNS1ABP JAGN1 JAK2 JDP2 JMJD1C JMY JPH2 JPT1 JRK KCNN4 KDM3A KDM6A KDM7A KICS2 KIF15 KIF1C KITLG KLF9 KLHDC10 KLHL21 KLHL23 KLHL24 KLHL28 KMT5B KPNA5 KPNB1 KRCC1 KRT16 KRT6B LARP1B LARP4 LARP6 LAS1L LCA5 LCMT2 LDLRAP1 LEPR LEPROT LGALS8 LIAS LIF LIFR LINS1 LNPEP LOC389831 LONP2 LONRF1 LOXL2 LOXL4 LPAR6 LPCAT4 LPXN LRATD2 LRP8 LRRC1 LRRC20 LRRC57 LRRC8C LRRIQ3 LSM11 LSM7 LTN1 LUC7L LURAP1L LUZP1 LY6D LYSMD2 LZTFL1 MACF1 MACO1 MAD1L1 MAFB MAL2 MALL MANEAL MAP1B MAP2 MAP3K20 MAP3K6 MAP4K3 MAPK1IP1L MARCKS MARCKSL1 MARK3 MAT2A MBD4 MBD6 MBOAT2 MBTD1 MCF2L2 MCM10 MCM2 MCM4 MCOLN2 MDM2 MDM4 MED11 MED28 MED31 MED6 MEOX1 MEOX2 METTL21A METTL3 METTL8 MFSD6 MFSD8 MGAT3 MICAL3 MID1IP1 MIS18BP1 MITD1 MKI67 MKLN1 MKRN1 MLH3 MLKL MLLT10 MMD MORF4L2 MPHOSPH8 MPHOSPH9 MPLKIP MPZL2 MRPL27 MRPL35 MRPL36 MRPS12 MRPS6 MSH2 MSH6 MSTO1 MTAP MTARC1 MTERF2 MTF2 MTHFD1L MTHFD2 MTHFD2L MTR MTRFR MTURN MVB12A MX1 MX2 MXD1 MXI1 MYBL1 MYCT1 MYD88 MYEOV MYO5A MYO9A MYORG N4BP2 N4BP2L1 N4BP2L2 NAB1 NABP1 NACA NAGK NAP1L4 NAT9 NAV2 NBPF10 NDE1 NDP NDUFB2 NDUFB8 NEK4 NEK6 NES NF1 NFATC2IP NFIC NFKBIA NFKBIZ NFS1 NFXL1 NHLRC3 NHSL3 NIBAN1 NKTR NKX3-1 NLRC5 NOP2 NPEPPS NPHP3 NPL NR1D2 NR2C1 NR4A2 NRP2 NSUN3 NT5DC1 NUCB2 NUDT5 NUMB NUP62 NUP98 NUPR1 NXF1 OAS1 OAS2 OBSL1 OFD1 OGA OGFR OIP5 ORC1 ORC5 OSBP OSBPL3 OSBPL6 OSMR P2RY2 PA2G4 PABPC3 PABPN1 PANK2 PANX1 PAOX PAPOLA PAQR4 PARD6B PARP10 PARP12 PARP14 PARP9 PASK PCDH7 PCDH9 PCGF3 PCGF5 PCK2 PCM1 PCNA PCYOX1L PDCD5 PDE10A PDE4B PDE4D PDE7B PDGFA PDK1 PDK4 PDP1 PDS5A PELI2 PER2 PEX3 PFN2 PGF PHC3 PHF10 PHF11 PHF20L1 PHF3 PHGDH PHIP PHLDA2 PHOSPHO2 PHTF1 PHTF2 PIGF PIGZ PIK3C2A PIK3IP1 PIK3R3 PKP1 PKP2 PLAG1 PLAGL1 PLAU PLCXD1 PLK4 PLLP PLPP3 PLXNA1 PMAIP1 PNISR PNMA2 PNPLA8 POLA2 POLB POLE2 POLI POLR3G POLR3K POP1 POP5 PPA2 PPARG PPFIA1 PPFIBP1 PPFIBP2 PPHLN1 PPIF PPIL4 PPM1A PPM1B PPM1F PPP1R15A PPP1R3B PPP1R3C PPP2R3C PPP3CB PPP4R3B PPP6R2 PRIMPOL PRKAA1 PRKAG2 PRKAR1A PRKCI PRMT2 PSAT1 PSMD11 PSMD7 PSPH PTBP3 PTEN PTGIS PTGS2 PTHLH PTK2 PTPN13 PTPN2 PTPN4 PTPRG PTPRJ PXMP4 PXYLP1 PYROXD2 RAB11FIP3 RAB18 RAB21 RAB27A RAB2B RAB33B RABGAP1L RABGGTA RACK1 RAD18 RALGAPA2 RARA RASA2 RASA3 RASA4 RASSF2 RB1CC1 RBBP4 RBBP6 RBM12 RBM14 RBM25 RBM26 RBM33 RBM39 RBM4B RBMS1 RBMS2 RCAN1 RCHY1 RECK RELT RFC1 RFC3 RFC5 RFX2 RFX3 RGCC RGMB RHEBL1 RHOJ RHOQ RIBC2 RICTOR RIGI RIMKLB RIT1 RMDN2 RMI2 RMND1 RNASE4 RNF138 RNF14 RNF41 RNMT RNPC3 RPAIN RPGR RPL10 RPL31 RPP25L RPP30 RPS24 RPS6KA1 RPS6KA2 RRM2 RRP15 RSL24D1 RSPO2 RTN1 RTP4 RUFY3 RUNX2 RWDD2A RXYLT1 S1PR1 SAC3D1 SACK1H SACS SAMD9 SAMD9L SAMTOR SANBR SART3 SAT1 SAYSD1 SBF2 SCAF11 SCG2 SDCCAG8 SDHAF2 SEC23B SEC24D SEC63 SEMA6D SENP2 SENP3 SENP7 SEPSECS SERAC1 SERP1 SERPINB2 SERPINB9 SERPINE1 SERPINH1 SESN2 SETD4 SETD5 SETDB2 SFN SFR1 SFSWAP SFXN1 SFXN3 SGMS1 SGMS2 SGO1 SGO2 SGPL1 SH3RF2 SH3TC1 SHH SHISA2 SHMT2 SHROOM3 SIK1 SIM1 SIM2 SIX1 SKP2 SLC12A6 SLC16A1 SLC16A6 SLC19A2 SLC1A4 SLC1A5 SLC20A1 SLC25A32 SLC25A36 SLC25A37 SLC27A3 SLC31A1 SLC33A1 SLC35F5 SLC35G1 SLC37A1 SLC38A1 SLC38A10 SLC38A6 SLC3A2 SLC4A7 SLC5A3 SLC61A1 SLC7A1 SLC7A11 SLC7A6 SLC9D1 SLCO4A1 SLFN12 SLITRK6 SMAD3 SMARCE1 SMC4 SMCO4 SMIM14 SMIM8 SNAP23 SNN SNRNP35 SNTB2 SNUPN SNX13 SNX16 SOAT1 SOCS3 SOD2 SOS2 SOX4 SOX6 SOX7 SP100 SP110 SPATA7 SPIRE1 SPON1 SPRYD4 SPTBN1 SPTLC1 SPTLC2 SQLE SREK1 SRGAP1 SRGAP2C SRRT SRSF10 SRSF11 SRSF3 SRSF7 SRSF8 SS18 SSBP1 SSR1 ST6GALNAC1 ST6GALNAC3 STAG2 STAT1 STAU2 STEAP2 STIP1 STK17B STK4 STK40 STX3 STXBP1 SUCO SUGP2 SULT1E1 SUN1 SUV39H2 SYNE1 SYNPO SYTL4 SYTL5 TACC1 TAF15 TAF1B TANGO6 TASOR TASOR2 TBC1D24 TBC1D7 TCAF1 TCF19 TCF4 TCIM TCP11L2 TDP1 TDRD7 TEF TEX10 TFDP1 TGDS TGFB2 TGIF1 THBS1 THEM6 TIFA TIMM17A TIMM23 TIMM8A TLE3 TM2D1 TMCO4 TMED10 TMED5 TMEFF1 TMEM14A TMEM154 TMEM165 TMEM170A TMEM223 TMEM231 TMEM248 TMEM267 TMEM268 TMEM39A TMEM43 TMEM64 TMEM97 TMPO TMTC3 TMTC4 TNFAIP2 TNFRSF10B TNFRSF10D TNFRSF19 TNFRSF25 TNFSF4 TNKS2 TOB1 TOM1L1 TPBG TPPP TPST2 TRA2A TREX1 TRIB3 TRIM14 TRIM21 TRIM22 TRIM23 TRIM33 TRIM69 TRIM7 TRIOBP TRMT13 TRMT61B TRPM6 TSEN2 TTC17 TTC32 TTC33 TTC39B TTC9C TTF2 TUBA4A TUBB2A TUBB3 TUBB4B TUBE1 TUBGCP4 TULP3 TUT7 TXNDC9 TXNIP TYMS U2SURP UBA5 UBA6 UBAP2L UBASH3B UBE2B UBE2D3 UBE2G2 UBE2L3 UBE2N UBE2T UBE3C UBL3 UBN2 UFM1 UGCG UHRF1 UHRF2 UMPS UNC50 UNG UQCRC2 USP18 USP25 USP34 USP48 USP53 USPL1 UTP20 VAMP4 VCPIP1 VDAC3 VDR VEGFA VEZT VIL1 VIP VIRMA VLDLR VPS11 VPS13A VPS13C VPS13D VPS41 VPS45 VPS50 VRK2 VSIR VSNL1 VTI1A WDFY2 WDR11 WDR35 WDR4 WDR76 WDR77 WIPF3 WIPI1 WNT7A WSCD1 XAF1 XBP1 XPO1 XPOT XPR1 XRN1 YAP1 YARS1 YIPF4 YLPM1 YTHDC1 YWHAH ZBED1 ZBED2 ZBED3 ZBTB11 ZBTB20 ZBTB21 ZBTB34 ZBTB43 ZC3H6 ZC3H8 ZCCHC24 ZCCHC7 ZCCHC8 ZDHHC6 ZFAND2A ZFC3H1 ZFP30 ZHX3 ZKSCAN7 ZMYM2 ZMYM5 ZMYM6 ZNF107 ZNF140 ZNF143 ZNF174 ZNF207 ZNF222 ZNF224 ZNF25 ZNF274 ZNF292 ZNF304 ZNF367 ZNF419 ZNF432 ZNF44 ZNF449 ZNF451 ZNF488 ZNF506 ZNF518A ZNF567 ZNF568 ZNF585A ZNF587 ZNF596 ZNF614 ZNF616 ZNF621 ZNF623 ZNF624 ZNF738 ZNF75A ZNF785 ZNF789 ZNF791 ZNFX1 ZNRF2 ZSCAN30

Column: oncotarget-07-61601.nxml--Gene_Symbol
Caption: of human cytomegalovirus (HCMV) [28]. Important to our study, mutation of tumor suppressor gene p5**3**  Damaging genomic mutations in 50 cancer-related genes identified using Ion AmpliSeq Cancer Hotspot PanelGeneABL1APCCSF1REGFRERBB4FGFR3FLT3GNASHRASKDRKITKRASMETNOTCH1PDGFRAPIK3CARETSMARCB1TP53
Genes (10): CCL2 IFIT5 OAS1 OASL RNF213 SAMD9 SHFL TREX1 TRIM14 TRIM21

Column: oncotarget-07-61601.nxml--Unnamed_0
Genes (19): ABL1 APC CSF1R EGFR ERBB4 FGFR3 FLT3 GNAS HRAS KDR KIT KRAS MET NOTCH1 PDGFRA PIK3CA RET SMARCB1 TP53

Column: oncotarget-07-61601-s006.xlsx-ALL_CELL_MUTATIONS-Unnamed_4
Caption: tumor suppressors using Ion Ampliseq Hotspot analysis (Table 3; complete listing is given in **Supplementary Table S5**)
Genes (29): ABL1 ALK APC ATM BRAF CDKN2A CSF1R ERBB2 ERBB4 FBXW7 FGFR3 FLT3 GNAS HRAS IDH1 KDR KIT KRAS MET NOTCH1 PDGFRA PIK3CA RB1 RET SMAD4 SMARCB1 SMO STK11 TP53
